Gene lists read by software from the paper's tables and supplementary files (Rummagene). Names were converted to human gene symbols, whatever the organism studied; row order is not kept.

Genes (35): BAP1 ALK ARID2 BARD1 BCL10 BCOR ASXL1 AKT2 ARID1A AKT1 ARAF ATRX BCL2L2 BIRC3 AURKB ATR BCL11B AKT3 BCL6 B2M ABL1 ATM BCL7A BRAF BCORL1 BRCA1 BLM BCL2 ACTB AURKA ARFRP1 APH1A AXL AR APC
Column: noaf028_suppl_supplementary_table_s1.xlsx-Gene_lists_for_Version_3_v3_o-Supplementary_Table_1_Gene_lists_for_Version_3_v3_of_the_FoundationOne_Assay

Genes (39): CHEK2 BCR CCND1 CD79B CDKN2B CDKN2A CHEK1 BTK CD274 CD79A BRAF CCNE1 BRIP1 CBL CREBBP CSF1R CDK12 CCND2 CARD11 BRCA2 CDK4 CDK6 BTG2 CRKL CDK8 CCND3 CD70 CEBPA CDC73 CDKN1B CD58 CRLF2 CBFB CDKN2C CDH1 CD22 CIC CTCF EGFR
Column: noaf028_suppl_supplementary_table_s1.xlsx-Gene_lists_for_Version_3_v3_o-Unnamed_1

Genes (37): EGFR FANCL EPHA5 TENT5C ERG ERBB3 FANCD2 ECT2L FANCE DTX1 EPHA3 DDR2 ETV5 FANCA FANCF DUSP9 CUX1 DOT1L EZH2 ESR1 ERBB4 DNM2 CTNNB1 DAXX EPHB1 ETV6 CTNNA1 DNMT3A ETV4 DUSP2 ERBB2 ETV1 EP300 EPHA7 FANCC EED FANCG
Column: noaf028_suppl_supplementary_table_s1.xlsx-Gene_lists_for_Version_3_v3_o-Unnamed_2

Genes (36): FOXO1 HDAC7 GATA1 GNAQ GNA11 FLCN FGFR4 FGF19 FGF4 GATA2 FGFR2 FGF14 ETV6 FGF23 H1-4 GNA13 H1-2 FBXW7 ADGRA2 FLT1 GNAS GSK3B GATA3 FGFR3 FGFR1 FLT3 FGF3 GRIN2A HDAC4 EWSR1 FLT4 FOXL2 FGF6 HGF FOXO3 FGF10
Column: noaf028_suppl_supplementary_table_s1.xlsx-Gene_lists_for_Version_3_v3_o-Unnamed_3

Genes (34): JAK2 IKZF1 H3C2 IL7R HRAS INHBA JAK3 JUN H2AC16 KEAP1 H2BC17 IDH2 KDR KDM2B KDM6A KDM4C IKBKE JARID2 ID3 IDH1 HSP90AA1 IRF8 KMT2A KDM5C IRF1 IRF4 KDM5A H2BC12 KIT JAK1 IRS2 KLHL6 IGF1R H2AC11
Column: noaf028_suppl_supplementary_table_s1.xlsx-Gene_lists_for_Version_3_v3_o-Unnamed_4

Genes (37): MYD88 MAGED1 NCSTN MDM4 LRP1B NF2 MYCN MPL MSH6 MEF2B MITF MTOR MAP2K1 MAP2K2 MAP3K14 MEF2C KRAS MLH1 MCL1 PDGFRA MAP3K7 NF1 MEN1 MYC MDM2 MED12 MAP2K4 LEF1 MUTYH NTRK1 MYCL MRE11 MSH2 MAP3K1 KMT2A MET LRRK2
Column: noaf028_suppl_supplementary_table_s1.xlsx-Gene_lists_for_Version_3_v3_o-Unnamed_5

Genes (37): PIK3R2 NTRK2 PAG1 P2RY8 PCLO NPM1 NRAS PIK3CA PAX5 NFE2L2 PRKAR1A PPP2R1A NOTCH2 PHF6 PRDM1 PIK3CG PALB2 NT5C2 PDK1 PDGFRA NFKBIA PAK3 PIM1 PRKDC PBRM1 PDGFRB NUP98 NTRK3 RAF1 PIK3R1 NUP93 NTRK1 PTEN PDCD1LG2 NKX2-1 NOTCH1 PTCH1
Column: noaf028_suppl_supplementary_table_s1.xlsx-Gene_lists_for_Version_3_v3_o-Unnamed_6

Genes (34): RAD50 SETBP1 PTPN11 RAF1 RICTOR SOX10 RARA RELN SMARCB1 SOX2 SPEN SMO SF3B1 SMC3 RAD21 RB1 ROS1 RET SRC SMAD2 SMARCA1 RPTOR RUNX1 SMC1A SOCS1 SGK1 PTPN2 SRSF2 SMARCA4 SETD2 RNF43 SPOP SMAD4 RAD51
Column: noaf028_suppl_supplementary_table_s1.xlsx-Gene_lists_for_Version_3_v3_o-Unnamed_7

Genes (36): TSHR STAT3 ZNF703 U2AF2 TGFBR2 TNFAIP3 CCN6 ZRSR2 TSC1 STAT6 TYK2 TMPRSS2 TP53 TOP1 TRAF2 SUFU VHL ROS1 XPO1 ZNF217 TCF3 XBP1 STK11 U2AF1 TNFRSF14 SUZ12 TNFRSF11A TET2 STAG2 TSC2 TNFRSF17 STAT4 TRAF5 TRAF3 ZMYM3 WT1
Column: noaf028_suppl_supplementary_table_s1.xlsx-Gene_lists_for_Version_3_v3_o-Unnamed_8

Genes (40): AXL BARD1 AKT3 AURKB ABL2 BCL6 BCL2L1 BCL2L2 ARID1B BCL2 APC AXIN1 BCR ALOX12B BMPR1A ARFRP1 ATM BRCA2 BRCA1 ATR ARID2 ATRX ARID1A ABL1 BLM BCORL1 AKT2 AURKA ACVR1B BRAF ARAF BCOR APCDD1 BCL2A1 ASXL1 AKT1 BACH1 BAP1 AR ALK
Column: noaf028_suppl_supplementary_table_s2.xlsx-Gene_lists_for_Version_5_v5_o-Supplementary_Table_2_Gene_lists_for_Version_5_v5_of_the_FoundationOne_Assay

Genes (41): CCNE1 CRKL CARD11 CHUK CHEK2 CDH2 CDKN2A CDH20 CDK12 BRIP1 CREBBP CHD4 CDH1 CD79B CD274 CDC73 CBFB CRBN BTG1 BRCA2 CDK6 CIC CCND1 CBL CDKN1B CEBPA CDK8 CASP8 CDKN1A CDKN2C CDH5 CDK4 CDKN2B BRCA1 CCND3 CHEK1 CHD2 CD79A BTK BRD4 CCND2
Column: noaf028_suppl_supplementary_table_s2.xlsx-Gene_lists_for_Version_5_v5_o-Unnamed_1

Genes (42): ERRFI1 EPHA3 EP300 FANCE EPHA5 ERBB4 CTCF CUL3 DOT1L EGFR EPHB4 DICER1 ERG FANCC DDR1 CSF1R EPHB6 FANCD2 CYLD CUL4B ESR1 DIS3 FANCA ERBB2 CTNNA1 ETV4 DDR2 CTNNB1 DNMT3A ABRAXAS1 CYP17A1 ETV1 EPHB1 ERCC4 EZH2 TENT5C CRLF2 CUL4A DAXX ERBB3 EPHA7 EPHA6
Column: noaf028_suppl_supplementary_table_s2.xlsx-Gene_lists_for_Version_5_v5_o-Unnamed_2

Genes (42): FANCF FGF7 FGF4 GATA1 GALNT12 FOXP1 FGFR3 FANCG FANCL FGF14 FGF3 FRS2 GATA6 FGFR4 FLCN FLT1 FAT1 FAS FLT4 ETV5 FOXL2 FGF23 GEN1 FAT3 EWSR1 GATA2 FGF10 FLT3 FANCM FGF12 FGFR1 GATA3 FBXW7 ETV6 FH GABRA6 FGFR2 FANCI FUBP1 FGF19 FGF6 GATA4
Column: noaf028_suppl_supplementary_table_s2.xlsx-Gene_lists_for_Version_5_v5_o-Unnamed_3

Genes (42): IDH2 IKBKE GNA11 GNA13 HNF1A JUN INHBA HLA-B JAK3 GLI1 ADGRA2 GNAQ IGF1 JAK1 INPP4B IL7R HLA-A IRF2 IDH1 HOXB13 H3-3A GRIN2A HGF FGFR3 JAK2 INSR IGF1R FGFR2 HLA-C HSP90AA1 HSD3B1 GREM1 IGF2 GRM3 IKZF1 GNAS IGF2R FGFR1 IRS2 IRF4 HRAS GSK3B
Column: noaf028_suppl_supplementary_table_s2.xlsx-Gene_lists_for_Version_5_v5_o-Unnamed_4

Genes (37): KDM5A KDM6A MAGI2 MKNK2 LTK MSH6 LRP1B LRP6 KDM5C MDM2 MLH1 MED12 KEAP1 MERTK KEL MCL1 MPL MAP3K1 MAP3K13 MEF2B KDR MET KRAS MAP2K1 MKNK1 MITF MEN1 LZTR1 KIT LMO1 MDM4 MAP2K2 MRE11 MSH2 KLHL6 MAP2K4 LYN
Column: noaf028_suppl_supplementary_table_s2.xlsx-Gene_lists_for_Version_5_v5_o-Unnamed_5

Genes (40): NPM1 PDGFRB NSD1 NTRK1 NOTCH2 PBRM1 PARP2 NKX2-1 NBN NOTCH4 NOTCH3 MYC MTOR PARP3 NCOR1 NOTCH1 PDK1 MST1R MUTYH PARP4 MYCN PDGFRA NRAS PAK5 PALB2 NF1 NF2 PARP1 NUP93 PAX5 PDCD1LG2 PRKN NFKBIA MYB NTRK2 NFE2L2 NTRK3 PAK3 NUDT1 MYD88
Column: noaf028_suppl_supplementary_table_s2.xlsx-Gene_lists_for_Version_5_v5_o-Unnamed_6

Genes (41): PDGFRA PTPN11 PTEN PTPRD RAC1 PIK3CA POLE PNRC1 PIK3C2B NTRK2 PIK3R2 PLCG2 PIK3C3 RAF1 PPARG RAD51C RAD51 PRSS8 NTRK1 PMS2 PTCH1 PREX2 RAD52 PIK3C2G PHLPP2 RANBP2 PTCH2 PIK3R1 POLD1 RAD50 PRKDC RARA PRKCI PRSS1 QKI PIK3CG PIK3CB RAD54L PRKAR1A PRDM1 PPP2R1A
Column: noaf028_suppl_supplementary_table_s2.xlsx-Gene_lists_for_Version_5_v5_o-Unnamed_7

Genes (42): SOX10 RET SRC SETD2 RPA1 SDHD RICTOR SDHC SH2B3 SDHA SOX2 RUNX1 SLIT2 SNCAIP RPTOR RBM10 SMARCA4 SPOP RAF1 SOCS1 SMARCD1 SPTA1 SOX9 SMO SF3B1 RB1 RNF43 SMAD3 SMARCB1 SDHB STK11 SUFU RARA STAT4 SPEN STAG2 REL SMAD4 STAT3 RUNX1T1 ROS1 SMAD2
Column: noaf028_suppl_supplementary_table_s2.xlsx-Gene_lists_for_Version_5_v5_o-Unnamed_8

Genes (36): RSPO2 TP53 TNF XRCC3 TNFRSF14 TAF1 ZNF703 TOP2A TOP1 TET2 VEGFA XRCC2 TEK TSHR ZNRF3 TIPARP TRRAP TSC2 U2AF1 CCN6 XPO1 TSC1 SYK ZNF217 TNKS2 ZBTB2 TGFBR2 ROS1 VHL TYRO3 TNKS TMPRSS2 TBX3 TNFAIP3 TP53BP1 WT1
Column: noaf028_suppl_supplementary_table_s2.xlsx-Gene_lists_for_Version_5_v5_o-Unnamed_9

Genes (6): KRAS TP53 ERBB2 APC BRAF NRAS
Column: noaf028_suppl_supplementary_material_table_s7-s11.docx-3-Local_tumors

Genes (613): HMCN1 MAP7 RNF150 COL25A1 KCNT2 RFESD MME SLC6A11 TMEM108 DOCK11 GJA1 PRKG1 SOX21 KCTD12 ALDH1A2 PGBD5 DUSP8 SIM2 GDF7 SH3GL3 MYO3B TUB ICAM2 ABAT FAM110B MYL9 FSTL1 RADX DMC1 CHRNA7 LYPD1 ARL10 POU3F2 PLAC1 ELOVL2 CASP10 TPTEP2-CSNK1E CACNA1E GLRB LGR6 BAIAP2L2 PDE5A GPC3 DTNA CHST2 SERTAD4 NRCAM EPPK1 KCNQ5 GAREM1 SH3BGRL PABPC4L MGARP ZNF304 PNMA8A EPHA6 OSTN SGCE UGT1A4 SSBP2 SUSD5 GSTM3 IRS4 MAP1A COCH ANKRD18B CGNL1 TPSD1 SMCO2 TMT1A TMSB15A FAT4 PRTG CEP15 RASGEF1A AMOTL1 ZNF550 KRABD3 MAP9 ZNF300 MAGED4 CACNA2D1 CDH2 SDK2 MOCOS MAGEE1 FIBCD1 KANK1 SNCA TLX1 HEY1 SPSB4 MARK1 SIM1 SPON1 NPNT PUDP JAM3 TCF4 PAPSS2 ANKRD6 PCDHGA11 CHRD PRTFDC1 GPC6 ZNF264 WDR17 SNX17 PCDH20 USP2 JPH2 MBNL3 PDGFC HOXD3 FGF2 CCBE1 SLIT2 DNAJC12 LOC728392 CLDN4 SPART KLHL13 ZC4H2 SEMA6A VWDE RNF135 PXDN ZNF568 ID4 SLC6A15 MSI1 CYP26A1 MOCS1 SLC40A1 ZNF829 RND2 SH3GL2 LTBP1 PARM1 TRAM1L1 PCDH17 H2AC6 GGT7 SLITRK5 TPSB2 SPTB CCDC181 SCT CKB FAM20C EPHA7 GUCY1A2 RCAN2 TNFRSF9 LDLRAD4 GAL3ST1 UGT3A2 EHD3 SAMD5 PPP1R1A PRUNE2 SLC22A3 RAB27B TMEM178B GUCY1B1 TWIST2 TNFRSF11A SHH ARMH4 ACOT4 SLC26A11 GPRIN3 SYN2 TRIM6 RBM47 ST8SIA4 BCAT1 EVC CPE STS COL12A1 PDGFRL SDC2 SIX2 TSPAN18 ADGRL2 MDFIC SALL3 FGF19 ZYG11A LRP1B DCLK2 CCNG2 GRID2IP ECEL1 EPB41L3 DDR2 SELENOM CXCL16 ALDH1A1 CST4 SPMIP5 EML1 IFFO1 CCND2 INSM1 FBN2 CPA4 SLC4A4 ANO5 RBMS3 FOXA1 SP140L HLA-DPA1 APOC2 SFMBT2 GUCY1A1 EMILIN3 TRAF3IP2 RPS6KA6 ANKRD33B SEMA3C BMP2 ACSL5 RARB COL4A1 UNC5C EMC6 GPM6A AMPH FAM13A CSRP2 UCHL1 SULF1 KCNMB4 LIN28B KCNC1 SCARF2 ID3 TLCD4 SP8 SULT4A1 VSTM4 RAB6B SP6 MRAS CA2 PRICKLE1 GSTM2 LONRF2 EDIL3 TNFAIP3 PTX3 GLDC RGS11 ATP8B2 ERBB3 FLI1 SLC7A3 GHR ZNF711 NALF2 AS3MT CNRIP1 FRRS1L GSDME SPATA18 LMOD1 RFTN1 DAAM2 FBN1 ACADL NPIPB15 RERG SLAIN1 FGF3 ADAMTS1 ALX4 DNAH11 TMED3 NOTCH3 ZNF681 GPR27 NKX2-4 PLAAT1 ODAD2 RIMS4 GALNT13 RAB34 GRIP1 ZCCHC12 MARCHF4 ZNF467 MECOM HOXC5 DSC3 SLCO4C1 DDC LPAR3 ZNF582 TMEM74 PPP1R14A UNC5B ACSS3 ABCA3 HLA-DOA SMAD4 AGAP2 EPHA3 UTS2R EDA2R TBX18 SELENOP NKX2-5 TSPAN7 WIPF1 NAP1L3 LIMS2 LRCH2 KRT81 EIF4E3 SACK1B CTSF NTN4 CLIP4 HAND1 RAPGEF5 CECR2 COL5A2 LOX MATK IGFBP5 YPEL2 COL4A6 HMX1 CNN3 MAPK8IP2 USP18 TULP3 ERICH5 BCHE LDHC TUSC1 C8orf88 BNIP3 ADGRV1 PREX2 COL19A1 PLOD2 FRY FIGN FREM2 SEMA6D GATA3 TBX1 LDOC1 RTL8C GLIS3 SLITRK3 WSCD1 SMOC1 ZFHX4 CLMN GASK1A ARHGAP28 COLEC12 NIPAL4 SOX5 GPM6B RPL39L CCDC8 AKR1B1 PAX3 CHN2 NOVA1 PDE10A ZEB2 HERC5 IL2RG LAYN ZNF20 HES5 ALPK1 RPRM SCN9A NPTX1 EDNRA TTC28 POU3F3 TFPI2 CAND2 NECAB1 CNTNAP2 CHODL BEND4 CES3 SAMD11 QRFPR TMEM132E HMGN5 H4C14 SLC35F1 LRIG3 IL32 CELF2 PCLO MPZ ELOVL4 MMP16 HOMER2 CTAGE6 GAS1 C9orf78 CADPS2 COL5A1 C1orf167 CPZ SARDH CBS AK5 DMD ADAMTS3 CTTNBP2 POU4F1 DAPK1 BASP1 RTL8A CA8 GAL3ST2 C1orf115 NUDT10 GALNT3 ADAMTS8 SRRM3 TMEM144 ANKRD20A1 FGFR3 VGLL3 FRMPD3 CSPG4 ADAP2 FOXI3 PPM1E FGD1 SALL1 BIRC3 PLXDC2 LRRC4 LIFR CPS1 INA FZD8 PLEK VAV3 CACNA2D2 NUDT11 CDHR1 COL3A1 MAF ROBO2 ST3GAL6 FAT3 MYO1F MOB3B MTUS1 NKX2-1 PCDH10 TCP11L2 LIMCH1 TSHZ3 PLA2R1 HECW2 VCAN ITGA4 PKIA RASEF CPNE8 DEMA1 HLTF PCBP3 EYA2 FOXB1 ERBB4 IRX6 DPF3 PKNOX2 SMAD9 TMEM266 PRAME BEX1 PCDH7 FLNC PHYHD1 SMPDL3B PTPRM MOXD1 NOD2 MPDZ GNB4 IL15RA SEMA3D COL2A1 KCNK6 PBX1 EMB PRKD1 LIN7A LGI2 CYFIP2 FRMD4B TUSC3 LZTS1 CCN2 NOL4 LAMA4 PKIB PMCH CD82 MAGEB2 ZNF655 RNF152 SMAD6 ENPP2 SATB1 CDO1 OLIG2 LAMA1 RBM11 KIT CX3CL1 BEX4 RPS6KA2 TLE1 ALCAM BHLHA15 ESPNL IRS2 CDIP1 PLCL2 CTSS KITLG EFHD1 STOM PYGO1 THRB CREB5 RPRML NGFR CRISPLD1 VANGL2 DZIP1 KCNJ2 TWIST1 WNT10A TMTC1 CCL20 HAPLN3 INSYN1 PCDH9 PDPN MYO3A NEFM DKK4 RIMBP3C HAND2 GLB1L3 ICAM1 EDAR GATA4 AMBN FOXP2 DACH1 P2RY1 ADD2 NR3C2 TRPS1 SGSH OTUD7A INPP5J ZNF518B ADGRL3 SEMA3F NID2 COL14A1 TUBB4A EFEMP1 MPZL2 CDK14 EYA4 HRK NCF1 PTPRD H1-2 FLT4 ENPP1 MICU3 F13A1 AMOT ADCY1 HS6ST2 NEFL MAPK4 GREB1L ARHGEF6 ZNF597 SLC8A1 LRRK2 PLCE1 FMN2 PRICKLE2 SPN GRAMD1B FUZ
Column: noaf028_suppl_supplementary_table_s3.xlsx-Genes_differentially_expressed-Supplementary_Table_3_Genes_differentially_expressed_between_silenced_and_control_cells

Genes (616): ACSL5 LAYN KCNK6 MTUS1 SPART LONRF2 EPPK1 LOC728392 FZD8 SLC4A4 CA2 BASP1 DMC1 SLC40A1 WNT10A WIPF1 WSCD1 COL2A1 CKB ZNF655 TMSB15A HLA-DPA1 DOCK11 TRPS1 CPZ SMAD9 CYFIP2 CDH2 FGF3 RCAN2 EDA2R UTS2R TNFRSF9 CGNL1 PRTG MAP7 MPZ SLIT2 MAGEE1 MARK1 IRS2 SAMD5 SUSD5 H4C14 CXCL16 INPP5J GLDC BEX4 CECR2 PDPN PDGFC ZNF711 MECOM LOX EIF4E3 COL12A1 CCBE1 TMT1A NPIPB15 SLITRK5 PXDN PCDH17 JAM3 ADGRL2 KCTD12 SPMIP5 AKR1B1 SALL1 GSTM3 PTPRM GUCY1B1 LPAR3 NKX2-1 SPTB ZNF829 MYL9 UGT1A4 MAP9 CLDN4 ZCCHC12 RNF135 ADD2 CNRIP1 C1orf115 SCARF2 MSI1 EPHA7 RPS6KA2 PAPSS2 ELOVL2 PLEK LIMS2 HS6ST2 PRAME F13A1 GALNT3 ROBO2 JPH2 BEND4 TNFAIP3 INSM1 NPTX1 CSPG4 RADX GRID2IP SMOC1 EDAR CCND2 UNC5C SMPDL3B PRKD1 GPR27 TBX1 SAMD11 MAPK4 ABCA3 FIBCD1 TSHZ3 PCDHGA11 H2AC6 PRUNE2 ERICH5 SARDH YPEL2 SPATA18 PCLO KRT81 HEY1 FLI1 ZNF518B HOXD3 P2RY1 NOL4 ADAMTS8 SLC8A1 SMAD4 SULF1 LIMCH1 RNF150 HERC5 GDF7 COL5A2 SP8 CACNA1E ACADL ADGRV1 PTPRD CREB5 EFEMP1 NUDT11 RBMS3 ZNF568 ALCAM PTX3 RTL8C CDHR1 PPP1R14A MTARC2 ID4 PLA2R1 TSPAN7 IL32 GAL3ST1 EYA2 MICU3 NEFM MYO3A NOD2 RAPGEF5 SP140L CHRNA7 ADAP2 GLB1L3 EMC6 HES5 KANK1 HAND1 TWIST1 DZIP1 PGBD5 TUSC3 VGLL3 RFESD SIM2 SLC35F1 TMEM132E PPM1E CELF2 SATB1 AS3MT TPTEP2-CSNK1E ARHGAP28 NCF1 FGD1 FAM20C PCDH10 CDIP1 TULP3 MOCS1 AGAP2 FOXA1 NKX2-4 HMCN1 GUCY1A1 THRB FAM110B PNMA8A ID3 OLIG2 IL2RG GLRB RASEF SLC22A3 TWIST2 LYPD1 GPC3 CCDC181 GRAMD1B ADCY1 LIN7A EFHD1 MAGED4 ACOT4 KCNQ5 CASP10 RTL8A SCT STOM SLC6A11 TMED3 KLHL13 IFFO1 COL14A1 DPF3 TMEM144 LAMA4 TUBB4A CADPS2 BCAT1 SMCO2 SH3GL3 DAPK1 IL15RA VCAN CDK14 NRCAM TUB HOXC5 TCP11L2 DMD MPZL2 GASK1A ST8SIA4 GATA4 NOTCH3 CLMN TSPAN18 LGI2 C1orf167 PDGFRL HOMER2 SLITRK3 TNFRSF11A SEMA3C GALNT13 KCNJ2 ALX4 GNB4 SGCE GLIS3 LRP1B CTTNBP2 LDLRAD4 MYO1F GPRIN3 BAIAP2L2 KRABD3 SSBP2 SERTAD4 PCBP3 ERBB3 SPSB4 PBX1 PCDH20 EHD3 MTARC1 ALDH1A2 SGSH SALL3 VSTM4 ITGA4 LIFR RPL39L USP2 PPP1R1A GHR CA8 MOXD1 PRICKLE1 RERG FRY NAP1L3 POU3F2 LAMA1 ODAD2 MAGEB2 FGF2 GJA1 WDR17 FGF19 ENPP1 GSDME PUDP EPB41L3 LTBP1 ST3GAL6 ATP8B2 DNAH11 CNN3 KIT NID2 SDC2 LDOC1 FLT4 ZFHX4 PLAC1 MRAS MOCOS MAF SYN2 ZNF550 COL19A1 CYP26A1 ABAT CCN2 NGFR SOX21 ENPP2 FBN1 SLC7A3 LMOD1 KITLG CTAGE6 LRIG3 GPM6B CHODL AK5 FAT3 KCNC1 UCHL1 RFTN1 LIN28B UGT3A2 SELENOM DACH1 CSRP2 HAND2 NKX2-5 NECAB1 CRISPLD1 HMGN5 BEX1 H1-2 TCF4 GSTM2 NOVA1 RIMBP3C PYGO1 CACNA2D1 PLXDC2 CCL20 EMILIN3 KCNT2 MYO3B CTSS PMCH TLX1 PLOD2 INA FAT4 TPSD1 TMTC1 PHYHD1 DNAJC12 GREB1L RIMS4 SCN9A ESPNL FREM2 TRAM1L1 ZEB2 GPC6 CPNE8 ANKRD20A1 RND2 ACSS3 COCH ZNF264 TMEM178B SEMA3F PCDH7 FAM13A NPNT NALF2 AMOTL1 EPHA3 GATA3 ZNF597 MBNL3 COL3A1 CTSF SEMA6D LGR6 SLAIN1 MGARP FOXB1 COL4A1 RGS11 ALPK1 SH3GL2 ARHGEF6 SLC26A11 MAP1A HLTF MAPK8IP2 ICAM2 PLCL2 ANKRD18B CCNG2 VAV3 DSC3 DTNA CLIP4 FGFR3 TMEM108 PRICKLE2 DCLK2 INSYN1 PLAAT1 ZNF300 TLE1 IRX6 RAB6B ANO5 RARB RBM11 CEP15 LRRC4 COL25A1 PRTFDC1 ARMH4 BMP2 GGT7 TUSC1 HMX1 IRS4 QRFPR HECW2 RPRM LRRK2 UNC5B NTN4 TRIM6 C9orf78 FSTL1 RAB34 SIX2 CBS MDFIC AMPH CD82 MOB3B SPON1 BIRC3 MPDZ TMEM74 SOX5 CHN2 EVC MATK DKK4 MARCHF4 RPRML ELOVL4 POU4F1 ZYG11A SELENOP CAND2 POU3F3 DEMA1 TTC28 SH3BGRL SULT4A1 STS EDNRA FLNC EYA4 DDC SFMBT2 KCNMB4 CST4 ZNF681 DAAM2 NUDT10 CACNA2D2 CHST2 CX3CL1 MME HAPLN3 PREX2 SP6 APOC2 ADAMTS3 VWDE OTUD7A GUCY1A2 C8orf88 TRAF3IP2 TPSB2 AMOT ZNF467 LRCH2 PLCE1 PKIB SDK2 ICAM1 AMBN CDO1 BHLHA15 TLCD4 CPE IGFBP5 VANGL2 COL4A6 GAREM1 ZNF20 NIPAL4 CNTNAP2 NEFL ZNF582 CPA4 FMN2 FRRS1L FIGN SACK1B COL5A1 SRRM3 MMP16 TFPI2 PARM1 ALDH1A1 PDE5A DUSP8 RPS6KA6 PDE10A GAS1 ERBB4 RNF152 SNX17 TBX18 CCDC8 SIM1 RASGEF1A PRKG1 FRMPD3 SLC6A15 PAX3 BCHE ADAMTS1 USP18 HLA-DOA SMAD6 SLCO4C1 GRIP1 CES3 PKNOX2 ECEL1 GPM6A EMB FOXI3 TMEM266 SPN ZC4H2 ARL10 OSTN LZTS1 PCDH9 RAB27B LDHC DDR2 PKIA SEMA6A BNIP3 CHRD SNCA NR3C2 ZNF304 EML1 ANKRD33B FOXP2 ADGRL3 ANKRD6 SEMA3D COLEC12 SHH GAL3ST2 RBM47 FUZ FBN2 HRK LOC102724560 PABPC4L FRMD4B EDIL3 CPS1 EPHA6
Column: noaf028_suppl_supplementary_table_s3.xlsx-Genes_differentially_expressed-Unnamed_7

Genes (21): NDUFB10 COX11 ATP6V0C COX7A2 NDUFB6 ATP5MG ATP6V0E2 ATP6V0A1 NDUFA12 ATP6V0B UQCRC2 NDUFB8 NDUFC2 CYC1 ATP5PB ATP5MC3 ATP5PO COX15 NDUFB3 NDUFA11 ATP6V1E1
Column: noaf028_suppl_supplementary_table_s6.xlsx-Oxidative_Phosphorylation_-_Oxi-Oxi_Phos_GeneList; noaf028_suppl_supplementary_table_s6.xlsx-Oxidative_Phosphorylation_-_Oxi-Unnamed_7

Genes (8): SQLE DHCR24 TM7SF2 MSMO1 FDFT1 DHCR7 CYP27B1 SC5D
Column: noaf028_suppl_supplementary_table_s6.xlsx-Steroid_Biosynthesis_-_Steroid-Steroid_GeneList; noaf028_suppl_supplementary_table_s6.xlsx-Steroid_Biosynthesis_-_Steroid-Unnamed_7

Genes (9): ADSS2 ADSL GAD1 ASS1 ABAT GLS GFPT1 ASNS CAD
Column: noaf028_suppl_supplementary_table_s6.xlsx-Alanine_Aspartate_And_Glutamate-AlAsGlu_GeneList; noaf028_suppl_supplementary_table_s6.xlsx-Alanine_Aspartate_And_Glutamate-Unnamed_7

Genes (5): ABAT HADHA ALDH3A2 GAD1 ALDH2
Column: noaf028_suppl_supplementary_table_s6.xlsx-Beta_Alanine_Metabolism_-_betaA-betaAl_GeneList; noaf028_suppl_supplementary_table_s6.xlsx-Beta_Alanine_Metabolism_-_betaA-Unnamed_7

Genes (6): RDH11 ALDH1A1 CYP26A1 UGT1A4 DHRS4 ALDH1A2
Column: noaf028_suppl_supplementary_table_s6.xlsx-Retinol_Metabolism_-_Retinol_Ge-Retinol_GeneList; noaf028_suppl_supplementary_table_s6.xlsx-Retinol_Metabolism_-_Retinol_Ge-Unnamed_7

Genes (9): UXS1 HK1 GFPT1 NAGK PGM3 GPI GNPNAT1 UGDH HK2
Column: noaf028_suppl_supplementary_table_s6.xlsx-Amino_Sugar_And_Nucleotide_Suga-Sugar_GeneList; noaf028_suppl_supplementary_table_s6.xlsx-Amino_Sugar_And_Nucleotide_Suga-Unnamed_7

Genes (10): ACSL1 ACADVL ACSL5 CPT1A ACAT1 ALDH2 ACSL4 ALDH3A2 HADHA ACSL6
Column: noaf028_suppl_supplementary_table_s6.xlsx-Fatty_Acid_Metabolism_-_Fatty_G-Fatty_GeneList; noaf028_suppl_supplementary_table_s6.xlsx-Fatty_Acid_Metabolism_-_Fatty_G-Unnamed_7

Genes (254): RTBDN ANXA9 SPOCK2 SESN3 NGEF EHMT2 HJURP LRRTM4 TJP3 SSTR5 B3GALT1 CORO7 CD33 ATF5 TRIM66 MRPS2 HOXB9 PARN PLEKHA2 DHRS2 GZF1 INSIG1 OPN3 LIF PAQR8 REEP2 EFR3A IL32 MMP7 BLACAT1 C16orf95 DLX2 KCNJ14 DOCK6 CLN8 KLK7 SACK1D PDK1 CNTN1 NEK5 FBXL2 ITGB8 SAMD5 HTR7 ANGPT2 ACE MAPT ARG2 MFSD6 ARL14EPL AOC1 CLDN9 NRP1 ZNF804A ABLIM2 SULT1C2 HRG TROAP ECSIT TNFSF13 NOXO1 TNFRSF6B TNIK ANKRD37 ANGPTL4 LOXL2 B3GALT5 AP3S1 UTRN NECTIN4 HOXB3 FUT3 FN1 VDAC2 PRR14L DACT1 RASA4 TOM1L2 RIMS3 SELL SCG2 CDCA3 CPA4 VGF OR51B2 DDIT4 BNIP3L PRDM1 SPATA18 F3 LGSN SLC6A20 POLE2 NUSAP1 CSTA ASIC4 TSPAN7 DTNA DLG4 DLX1 HOXB8 KLK5 AURKA DRC12 RBM47 LY6D HBE1 ZNF419 FSTL4 PDCD4 LTN1 PGPEP1 FRRS1 RPS6KB2 EXOC6 TEP1 GJA1 CLEC18B SYNPO SYTL2 ALPK3 PDGFRL FXYD3 RBBP8NL ZBED2 KRT6A RGS17 NBPF12 SLC27A2 PEX19 ICAM1 LYNX1 GCNT3 NRDC SMAD6 SELENOP SEMA3A PSRC1 UTP14C SCX CLYBL TMEM200A PTAFR GFY RERG UBE2C ANXA10 AMFR B3GNT9 ITGBL1 WASHC4 HEPH ADGRF1 TWIST1 CD164L2 PODXL2 DNER ASAH2 S100A4 GJB4 PCDHAC1 AMD1 TENM3 H1-2 ZBTB12 TTN HOXD8 KBTBD11 TRPV6 KCNIP2 NREP HOXB6 PIMREG MYL2 C2orf81 GREP1 EPHA7 PPFIBP1 PKNOX1 WDR62 SIRT1 H2AC19 PLAU AGGF1 HSPH1 RAB26 PFKFB4 DDX59 HMGN5 ABCC3 SPDYC NLRP4 TAB2 GPER1 MYO5C MLLT3 AQP3 SUMF1 TLN1 ATOH8 RALGPS1 COCH LRP1B ZSWIM4 BMP8A SPRY1 NOVA2 HOXB4 PNRC1 ACBD4 SCNN1D ZNF618 AREG NFIB SEMA4F TSPAN1 PIF1 SMKR1 SNTB1 NECTIN3 TNS2 SMIM29 TOX2 TEX19 SAMD11 HNF1B HOXB5 ZNF467 H6PD PAQR6 SERPINB1 CYS1 RGS2 PRR15L BDNF POF1B SCN2A NKAIN1 BHLHE40 ITGB4 CA9 CRPPA SAMD3 PPFIA4 CPNE7 TBX4 IFIT2 NR5A2 MAST4 NTF4 CAPN6 ZNF485 DPEP1 SEMA3B
Column: noaf028_suppl_supplementary_table_s12.xlsx-de_genes-ensembl_gene_id

Genes (272): NRDC RALGPS1 ECSIT KBTBD11 ALPK3 C16orf95 MAPT SAMD11 SCX TENM3 ASIC4 PCDHAC1 ANXA10 NR5A2 ZNF467 SIRT1 ASAH2 TEX19 NKAIN1 HOXB5 ZNF419 SESN3 C2orf81 RGS2 ZBTB12 MMP7 POF1B B3GALT5 FN1 EXOC6 BLACAT1 ZNF618 DLX2 DLG4 SMAD6 MLLT3 LIF TSPAN1 PPFIA4 ABLIM2 SSTR5 RIMS3 SUMF1 LOXL2 MYO5C GCNT3 INSIG1 IFIT2 NOVA2 PRDM1 NOXO1 ITGB4 LTN1 FRRS1 DRC12 TRIM66 SEMA4F PDK1 CLYBL SPATA18 PPFIBP1 VDAC2 KCNIP2 SMKR1 AP3S1 GJB4 CSTA CRPPA PIF1 BNIP3L ZNF485 HJURP WASHC4 OR51B2 NEU1 H2AC19 DLX1 HBE1 KLK7 ADGRF1 ZNF804A NECTIN3 GZF1 SERPINB1 DACT1 PDCD4 DPEP1 NREP TMEM200A CYS1 CATSPERQ TRPV6 PODXL2 AREG ARG2 DNER PFKFB4 SLC67A1 SLC27A2 PAQR6 NRP1 NFIB KRT6A NTF4 AOC1 KRTAP2-3 CNTN1 PDGFRL CLDN9 HOXB3 ANGPT2 NEK5 HOXD8 SLC6A20 ARL14EPL NLRP4 AMFR WDR62 REEP2 F3 SAMD5 AMD1 ICAM1 SELENOP RASA4 S100A4 TAB2 SPRY1 RGS17 SEMA3B PAQR8 PLAU TSPAN7 CNTNAP2 TEP1 ACE HOXB9 DDX59 BMP8A PSRC1 SNTB1 CA9 CD33 H6PD ZSWIM4 VARS2 ABCC3 BDNF LYNX1 ANGPTL4 FCGBP SAMD3 SCG2 HOXB6 HEPH DHRS2 AQP3 CALB2 EFR3A FUT3 MFSD6 TNFRSF6B HOXB4 SDCCAG8 AGGF1 AURKA HMGN5 CD164L2 CPNE7 ITGB8 SYNPO DOCK6 ACBD4 LRP1B PGPEP1 CORO7 LRRTM4 RPS6KB2 ATF5 LGSN ATOH8 UTP14C UTRN KCNJ14 TRIM15 NBPF12 ANKRD37 HTR7 SULT1C2 TLN1 GTF2H4 PARN SEMA3A DTNA MYL2 TTN EPHB6 LY6D B3GNT9 TWIST1 SCNN1D HRG SYTL2 FSTL4 PRR14L NUSAP1 GPER1 TJP3 TNIK DDIT4 PIMREG H1-2 PNRC1 QTGAL OPN3 RBBP8NL TBX4 GJA1 IL32 SPOCK2 CDCA3 PLEKHA2 PEX19 COCH CAPN6 SPDYC NGEF PRR15L GFY KLK5 RBM47 TOX2 DDR1 EHMT2 CLEC18B EGFL8 NECTIN4 HSPH1 VGF AGER B3GALT1 SMIM29 PKNOX1 TNFSF13 ANXA9 TOM1L2 RAB26 HNF1B GREP1 TNS2 ZBTB22 UBE2C FXYD3 CLN8 MAST4 TROAP FBXL2 SCN2A ITGBL1 MRPS2 ABCC6 EPHA7 PTAFR RTBDN SACK1D ZBED2 CPA4 RERG POLE2 BHLHE40 SELL HOXB8
Column: noaf028_suppl_supplementary_table_s12.xlsx-de_genes-hgnc_symbol

Paper: PMC12417839
